Source: Rummagene, which extracts columns of genes from supplementary tables. Genes are given as human symbols even where the study used another organism, and not in the table's order.

Genes (6): AP2A2 MUC2 MUC5AC MUC5B MUC6 TOLLIP
Column: v319.xml-Table_1-SARP_Longitudinal_Cohort_RNA-Seq_n_156; v319.xml-Table_2-SARP_Longitudinal_Cohort_RNA-Seq_n_114_Patients_with_Asthma

Genes (5): AP2A2 MUC2 MUC5AC MUC5B TOLLIP
Column: v319.xml-Table_3-Gene

Paper: PMC10524756
